Source: Rummagene, which extracts columns of genes from supplementary tables. Genes are given as human symbols even where the study used another organism, and not in the table's order.

Genes (1572): RAB25 CC2D1A RIBC1 TBCB GNGT2 GALNT16 RPL32 ARPP21 PI3 ADORA3 SLC5A11 RTN4 SPZ1 ITPRIP ADAMTSL4 KRT71 PAQR9 SSR4 ANKRD40 CLXN KIRREL3 CRCP UFM1 CMTM6 HSPH1 MTF2 RHOB MRPL43 ANGPT4 EIF2B1 FBXW4 G3BP2 CELA2A UBE2D3 RTP4 ABTB1 RELL2 TMED10 RANBP6 KAT7 TRIB3 NRBP2 MAB21L1 TMEM219 KCTD20 RAB1A LMO4 PIK3IP1 MRM1 IFT57 LRCH4 SHOC2 KIAA2013 CLDN7 DXO SH3BGRL3 SCN3B DHRS7C H1-0 PDZD11 QPCT HLA-DMA KRTCAP3 STAT5B STK40 DLC1 IMMT NTN4 CNP MYADM SAR1A MLEC CNOT4 AGPAT1 SMS ARF1 CIAO1 ARIH1 MYL12A GPR62 PPP1R8 AFAP1L1 TMEM125 GSTO1 ORMDL1 IDH1 PC CAMK1 NUDT2 DGUOK COL1A2 GOLGA7 BRAP COXFA4 SRSF3 KCNIP2 MAPK1IP1L POLR3H COG4 DUSP11 USP20 HNRNPA1 AK2 DNAJC3 ZUP1 SYNDIG1L VASH2 MRPL4 DCK NRIP3 ABHD5 MYOZ2 CSNK2B ARMC6 PTPRCAP RIPK2 GIMAP4 PRKCH NR1D1 CCDC77 TMEM81 SNX15 GAPDH C1QTNF3 TIMM9 CTU2 GPR6 NEFL IDH3G NR2F2 PRRT1 GJC2 PIN1 NRG1 PRG3 LRRC17 ATP5F1C PCDH1 MRPL17 SERPINA12 TUBGCP4 NSG2 SH3GL2 MED9 EDN3 YIF1A GPR21 MEGF10 TMEM208 FASTKD1 LRRC49 LTA P2RY12 LYPLA2 SERPINC1 CFB C1S LMCD1 RPL27A MBIP ATF6B FH BFSP2 NUDT21 ZNF527 SPATA20 ADAMTS1 LCAT SLC39A13 CAPZA2 CTDSP2 CDC25A GPR52 ADAMTS4 DYNC2LI1 PRIMA1 FKBP2 CLPB PDXDC1 ZNF692 SSH3 ALPL RAB4B TFCP2 TFEC DCAF15 MTX1 EIF1AX OTOS ZNF32 DSTN MTF1 SF3B3 IDH3A STIM1 GADD45A ATP6V0D1 NOL4 DNAI1 TTC36 MXRA8 FCER1A RGS5 CLCN7 CDC40 NDRG3 ART1 TSPAN13 MYO1A ACSL6 FGF18 JUND KIFC1 TBC1D22B WDR81 CDK16 ARHGAP25 CSRP3 PABIR1 MMP23B ORC6 MICU1 PLEKHA1 IL2RA NSDHL PSENEN FAM53C GSPT1 TBCC SRA1 B4GALT2 SUPV3L1 KBTBD8 CDKN2C PRKAR1A HARBI1 GNG2 CLU MTUS1 CAMKV SMTN H1-2 SHC1 CHRNB1 PPHLN1 XRCC4 ZNF667 YRDC EEFSEC RAP1GAP SRPX DRD1 CHST10 POLR1G SCFD2 VSTM2A UQCRQ SRSF2 TM2D2 RNASEH2A TMX2 COQ4 NXPE3 PCED1B SLC39A1 CIP2A LNX1 CLTA SLC1A1 POLE3 CA8 BCL11A RAD9A CINP MEF2C DDX31 AQP4 GPANK1 ENDOG CCT6B GRIK1 CACNG2 ZMAT2 ARFIP2 SNCA IMP4 CNOT10 TLCD5 RIOK3 ALDOC VSIG1 KLK7 ZNF750 RBP4 ASB3 ANXA5 WDR48 ADIG SMUG1 LAPTM4A MYH11 GALM CPB1 KHNYN KRT40 PNPLA6 EIF2B2 ROGDI PTPA TPD52 SLC3A2 LMOD2 KLHL10 KCTD15 HMOX2 TFAP4 SFXN5 CAP1 NUAK2 NT5C3A VMA12 DNAJA1 HPRT1 EIF4E2 MACROH2A2 POLDIP2 SMARCB1 ZNF567 SRSF1 CSNK1E RALYL TMEM214 SNCB NEUROD6 FAHD2A RGP1 GAD1 DCTN5 PPP1R1B FUT1 WEE1 ARHGDIB PRDX3 ZNF565 AURKB TMEM138 METTL17 CALR SYNGR4 CRABP2 MCOLN1 SUPT5H ACVRL1 ISL1 ODF2L RADIL TSPAN8 RASL12 ZNF304 PRR14 ARFGAP2 TASP1 NOP56 OMG CENPQ BCLAF1 SECTM1 ARHGAP24 CHMP1A NTF3 C1QTNF6 DSPP UBE2U RUSC2 FBXL4 SNX1 AMDHD2 PSMB9 LRRC46 CD37 ACSL5 RILPL2 POLK ARF3 GLI1 GOLM2 FITM2 MAF1 CPNE6 UNK MAPK8IP1 ACBD4 HHEX NCAPH ETFRF1 PRIMPOL VCL NDUFA6 AP1AR FBXO32 BRCC3 AHSG ZFP36L1 LIMD2 RIC8A FMOD CPT1B FBH1 ZCCHC3 LTV1 KRT10 BMP4 TIMP1 NUP188 ARAF DR1 EVI5L PHYHIPL CYP8B1 GSK3B GJC1 PDCD4 RPLP1 NTRK2 YBX1 TRAF3IP3 BET1 ADGRD1 RBM11 KRT8 LYVE1 SNX22 RPL7A EMP2 HNRNPF SUGP1 NAA38 NME3 EDN1 TNFAIP8 FXYD3 MEIS1 MYBPH TEX12 POLDIP3 DNAAF1 MVK DNAJA3 SLC10A4 RCL1 PFDN1 PPP2CA SYNPO2 STUB1 HIBADH MINK1 SLC22A17 CERS2 PEX16 ZMAT4 ANKS1B ANAPC10 CKM DCLK1 FEZ1 CLN3 SLC25A35 GATC SETMAR LRRC8A HOXA9 RGS20 CSNK1G1 ST13 NKX2-3 SDHAF2 IFRD2 LSM3 C1GALT1 TAX1BP3 RASGEF1B ENHO LIX1 SNX17 ATP6V1D UNC50 PSMB6 VMA21 NEIL3 MST1 MLX DCAF12 PARVA ATP10D USP1 FOXRED1 DCTPP1 PLAGL1 IFIT3 ARL4C SRRT JAM2 ATP1B2 POGLUT2 USP33 LLGL2 INTS9 CCNDBP1 SUN3 LTF OLFM1 FANCL THAP8 TEX2 RDX ESYT1 DDIT3 EEF1A2 ATF3 TMEM8B DNMT1 BRMS1L PRDX6 NAT14 NTS LHX1 ARHGEF10L VAMP5 MDFIC S100A14 CPA5 NDUFB3 TGFB1I1 USP2 DORIP1 PCDHGA2 DLGAP4 LHX5 HERPUD2 MPIG6B H2BC15 ALG14 KRT81 PDCL3 EFNA4 YWHAZ ARRDC5 LMOD1 PLCD1 H2AC20 MSH2 ATP5PD DBP MCM3 NRSN1 CLDN8 BAG1 PCOLCE RPS6KA1 ELN NPTN PPM1G BCAS1 KCNIP3 TFAM LRRTM3 RPL37 ZNF200 HOXC4 PSMD1 VAMP7 GLRX5 PSORS1C2 SLX1A HR PHF20L1 IP6K2 NID2 PRR3 STK38L LAMP2 YARS2 STARD7 ADPGK RUVBL2 TRAM1 NECAP1 ELOVL7 ZNF345 TMX4 FBLN1 RPL10L SORBS1 AGER ALKBH1 SLC22A23 NXF1 VIM CHMP5 PPME1 PPP1R12A FGF1 ADH6 HSPA14 DHCR24 ZW10 CAT SCHIP1 VEZF1 ID2 DAAM1 ZFP64 ZFAND5 EBNA1BP2 ELOVL5 TACR2 H2AZ2 ZWINT NEDD8 PPARGC1A PRSS37 NFIB ST6GAL2 MYL12B GSDMA NFKB2 CCNB1 WDR6 CLDN15 NUTF2 CHRM4 PDZK1 P4HA1 PSMA1 RNF121 PRDM6 AEBP2 VPS4A BCL10 CXCL10 DZIP3 LRATD2 MAPRE2 HMGN2 RHOJ TFAP2A ASB14 PRL CDKN3 TLE4 TSPAN11 HAO2 TCEAL8 BLVRB RNF13 KCTD6 PIGW RCN3 FSCN3 PELI1 SORBS2 UTP18 AIF1 STRIP1 PRDX2 ZNF45 NPC1 GTF2E1 ELAVL4 HARS2 ADAM10 SMARCA2 USP3 ATP6V1G2 YWHAQ CITED2 FIG4 PTRH2 EVI2A EMX2 APPL2 NRF1 PPP2R5B MFSD6L NOP2 COX6A2 ZNF674 SMC3 TMEM198 S100A16 AKT1S1 COL1A1 MYNN SYCP3 SEC22B FBP1 A1BG SARS2 INHA LAMTOR1 ZNF526 MSRB1 CHN1 CACNG3 PACRG SLC31A1 CHMP4A APOO GLYAT PCBP4 JAGN1 NUMBL OVOL1 CCN1 DNAJB13 SHISA2 QTRT2 IK CNFN CMTM8 FIBP SERPINA1 CRISP3 SP2 ACYP1 RUVBL1 NANS MTMR4 ZNF189 PPP1R42 SLC30A7 EAF2 MRPL51 TIMM8B PITX2 PPIP5K1 GMPR RPL18 FGFR1OP2 EIF3L PSRC1 MCM4 EID3 CIB4 SEZ6L2 TMEM100 OIT3 LRRC18 TOX4 PHF6 NUP93 TOX CHODL SNRNP27 YTHDF2 EIF1B PCCA GSX1 TMEM182 NFKBIA PRPH CAPSL EFCAB3 CNN3 PABPC4 ATP6V1H TAF1A TUBA1B NDRG2 FASTK C1GALT1C1 HDAC1 ABHD3 MYOD1 THAP6 COX7B JAM3 HEXIM1 PYGM CDK1 PSMB8 APEX1 UTP6 PDE1A GDPD5 TMPO TCTA GREM1 AKAP10 CPXM1 GAL3ST4 ADD3 ARID5A PRELID3B SEC61G KERA CYP26A1 CNN1 EGFLAM TMEM270 GJB6 STARD8 LSM4 PDSS2 MAX LAMP3 RGL2 GCAT ACADSB STK3 KLF4 CLSTN3 REXO2 MRPL21 LHFPL3 RIN2 TRIM2 PSME3IP1 CCDC90B NAIF1 DDX19B RBBP8 CAPN8 EID2 SPAM1 GHRL SPTLC2 NDUFS1 MMRN1 CELF1 TEAD2 ATOX1 COPA U2AF1L4 MROH1 DPYSL2 PFN1 CDKL4 MTA2 MPZL2 PYGO2 BCAP31 STYXL1 FBXO5 RWDD4 CD1E PCGF5 NUCKS1 LMNB1 SYNJ2BP S100A4 PIPOX LEAP2 KMT2E ASCC1 ORMDL3 ERRFI1 FLOT2 EFHD1 SH3KBP1 COQ2 LPCAT3 MRPL19 SYVN1 CSMD3 SCGN WASL VIPR1 RPN2 NHLRC2 FST PSMD3 EHD1 BAMBI ELMO3 SS18 ABCD1 CNPY4 EIF2AK2 PPARD CKS1B MACROD1 PPP2R1A EGFL8 LSM6 ZFAND2A JUNB GAS2L1 CXCL12 GPATCH4 BUD31 CAPZA1 PDZD7 CASQ1 EGR1 SDR9C7 RNF5 PSMD10 PPM1B CPE ZNF668 CNTN5 LSM1 PCDHB11 FAM110A PRDX1 HMGN3 NELL2 IL2RG GABPB1 TOP3A CDK9 GJB2 MID1IP1 CACNB3 SCG3 ZNF165 SLC35B1 CHIA LTBR PLS3 TMED5 BAALC ZNF512 SPRR3 DRC9 EED HMGB1 PIGS RAD23A RPL35 MED19 AAMP SLC2A5 STC1 EBF2 BCAS2 VIPAS39 KRT26 MANF ERCC5 CIAO2A MED15 IGFBP7 NCR3 DOLK RECK ATP8B3 PRSS8 TMEM147 HOXA2 NXT1 HSPA1A ING4 PLXNA3 DLX3 KIN TMEM102 NTNG2 TPM2 NFYA ZNF572 FBXO11 NABP2 HSCB HCCS ADCY4 CCNF ESM1 TRIB2 METTL18 EFNA1 NT5C1B CAMK1G CCN2 GTF2A2 GLIPR2 MRPL3 PIAS1 PCP2 NTPCR TSGA13 PPT2 SH2D3C FMR1NB GNPTG LRR1 TRMT5 CCT4 GNB2 ENOSF1 RUMY1 ERCC6L ZNF48 ZYX CD5L LRFN5 RIBC2 CYLD NDUFA2 PTP4A2 MRPL39 FNDC4 SGK1 HORMAD2 MYC BTK KRT74 YIPF2 ARL4A CENPI DUSP3 ARF4 RASGRP3 ZMAT5 DRC8 SHKBP1 RSPO1 IMP3 GRIK5 GPRC5D MTIF3 ACAD11 CDSN MTREX FKBP7 FBXO16 TUBG1 ZNF410 C8A CDC42 HOXD10 DNAJB6 OLFM3 NDUFC2 KCNN4 HAUS2 MAPKAP1 UTP11 ACTRT2 SLC10A1 GGPS1 DYRK1B TXLNB GPM6A EIF1AD RELA FXYD7 NDST2 ATP1B4 TGIF1 DBX1 ARGLU1 HMGN1 TMEM60 SERPINA5 THBS3 CHRDL2 UCHL5 TSPAN15 EMC6 ILDR2 TMEM204 ACP3 AP3S2 CTNS ACSS2 LRRC59 CCDC102A TNFSF13 MYO1C DPM1 SMARCE1 ALAD IGF2 RAB11B FAM149B1 RPS25 ZNF575 NOC3L RPP30 SLC39A9 SGCG AARS1 SEMA4G TMEM51 CLDN3 GARIN1B EXOC7 CCND2 ZSCAN2 DMAC2L AIMP1 UBE2F DDX17 ASB2 PRMT5 FKBPL TINAG LENG1 CMC1 CCRL2 CCDC51 LEPROT CCIN DNAJB4 ZNF644 NDUFAF3 CTCF SLC38A3 WBP4 DNAJB11 ACER3 AP4S1 PRM3 MARCKSL1 FDX2 TADA2A PPP2R5A GYPC CLPTM1 CTSA UPB1 PPP3CA F2RL2 LAT ATP6V0E1 CILK1 RNF7 GFRA2 CRY1 CNRIP1 AP3S1 CARS2 DLGAP5 PTGS1 ENPP2 RCAN1 VGLL4 COLEC12 RPL23A UTP15 CALHM4 WASF2 ASB5 ZFYVE19 TIMM10B DPF1 HEY1 MAP2K4 NEU1 TSC22D4 RPS16 MEF2A FIS1 CPN2 HPCAL4 CRELD1 FOS ARV1 ABCF2 GPRC5A EEF1A1 MAGOH CCS SLC35A2 PRUNE1 MRPS10 PAPSS1 YIPF5 STX19 RAB10 CCDC97 SUPT7L RBM4B SLC5A7 HSPB2 SERPINB10 TMPPE SNX5 ENOPH1 RETREG1 C1QTNF7 CSRNP3 LDB2 MVB12A LZTS2 MYF6 SRPX2 NKIRAS1 GMFB KLF13 CPLX3 TP53I11 EIF3J UBAP2L HOXA5 NCDN WFDC11 SSR2 SC5D NAA40 RPA2 NRAS CELA1 EPDR1 LY6G6C C2CD2L UBA5 ROBO4 LOX PNKD CASQ2 RPS6KA3 COQ8A POLR3A CRYZL1 FIBIN SKA3 PKIB CAMLG ANK3 TUBA1C HSD17B14 CCT2 MSRA SRSF7 UNG ATP9B PHLDB3 THOP1 ATG4D CBY2 UGT1A1 SCG2 CEP44 SINHCAF ARL15 NEK2 CSN2 TRIM55 LCP2 LIPC NUDT22 GTF2A1L ZNF143 JOSD1 ABHD12 PSMF1 EXOC3L1 PDE4B RNF128 MED26 CERS5 GNPDA1 TTC9C INS PSMD4 NSFL1C CAPZA3 GRB2 TFB2M CDC23 YARS1 MAT2B PYCARD COX7A2L RBM5 KCTD1 ZSCAN12 TKFC FRS3 GHITM CNDP2 FZD1 CBLN4 ERI3 MRPL28 CLDN4 COMMD2 BRD3 MTMR11 EIF4G2 CDH6 LANCL1 DDR2 PTPRF TULP3 MAP6D1 FLACC1 UBE2M MOB3A FBXO9 DMKN MAP3K7 H2BC21 DNAI7 SMARCD3 KLHDC8B PTPN5 KRTAP10-8 KRT75 RGS3 ATG4C GADD45B SPA17 LIN7B H2AZ1 MAGEF1 CYP39A1 FAP POGK RERGL INO80C CTXN3 ASS1 NRM ALDOB GPS2 ZNF207 IL22RA1 FOXA3 NOL3 MT3 H2AC11 ADCYAP1 CDC42EP3 CNIH1 PNPO MPZL1 CAMK2A TMEM216 KRT32 PTCD3 IL7 CDH13 OTULIN FAM117A SAP18 SAR1B ASPSCR1 MBLAC2 TAF7 ITFG1 HSPBP1 DKK2 REST KATNB1 CSN1S1 KCTD10 EIF4A1 PPP2R3C TTLL12 POSTN PRODH2 KRTAP13-1 BTRC MAP2K1 CIPC PARP11 TNK2 FADD ARPC5L PGAM2 WDR70 LRRC14 ERC2 CYB561D1 AVPI1 RNF4 MSANTD4 NPM1 SNRPA CSE1L SARAF CCT7 MTFR1 CCDC47 PPP1R9A ASCL2 TAF9 RNF24 ABHD4 PHB2 MMAB LRRC57 MRGPRF KIF22 ACTN3 ACHE SUPT20H ARPC1B TUBB2A H2BC14 PCK1 HEYL BTF3 SESN2 TSPAN14 POC1A CS NAPG RNF14 GNG3 CENPN STOML2 MAGOHB FEZF2 DCAF7 WDR77 ZNF277 PTTG1 CDC42SE1 WFIKKN2 PFN4 CDCA3 PLXDC2 ITM2C SFRP2 MLPH HMGB4 CLEC7A GLOD4 INTS5 RPS10 REEP3 CHERP NDUFA5 GBA1 UBQLN1 HIF1A GPBAR1 CALCR MAPRE3 GNAL ZNF205 HNRNPAB CCSER1 G3BP1 UXT SLC30A3 SPARCL1 DDX39B SBSN LMO3 TRIB1 PNPLA1 TSG101 CREB3L2 RPLP0 PNRC1 BANF2 THRA ZBTB25 TMEM170A MS4A1 TATDN3 LYG2 SLBP RPL35A DBT PLS1 LGI4 CISD2 SLC44A2 CALHM2 B3GALNT2 RPS17 CXCL8 LASP1 HSPA2 GPR183 PANX2 OVCA2 LMNA GTF2I PLP1 FAM151B ZNF483 CLTRN EGFL7 ANXA1 LRRTM2 SLC35A1 RBM7 SKP2 SNX20 TSKU PRR15L ETFB PRM2 SF3B2 ATF7IP KCTD19 SSBP2 DLX1 CAVIN3 VTI1A TEKT3 UBE2C EDF1 URM1 LRATD1 HSD17B10 CUTA GADD45G PEX11B COIL TOR1AIP1 SEZ6 LSM2 CCT3 THY1 FUBP3 PSMD6 SOSTDC1 ANGPT2 GAPVD1 RNF38 H1-3 CCL2 SLC25A33 POLR3K CSNK1A1 SELENOK SPAG6 GPX8 ATP5MG TAGAP NXPH1 PARD6A ENO2 CYRIB SLC31A2 THAP3 LHFPL4 APLNR TLNRD1 FGG CRIPT UBAP1 SCRN3 WTAP GGT6 CHCHD7 CKMT2 COG8 WNT10A RPL36AL CHTOP ARFIP1 TPX2 EIF3B RRAGB CLCA4 CAPN1 SLC22A7 FOSB MYO1B ETS1 ZNF774 VSTM1 MED4 NCAPG ROPN1 TSEN34 PNPLA2 GFRA1 DIAPH2 DYNC1I2 ZNRF2 KRT13
Column: mmc1.xls-dbSNP-Unnamed_3
Caption: Supplementary data 1

Genes (112): SRPX2 DNAJB4 GTF2E1 CCL2 NRAS CCNDBP1 EIF3L ZBTB8A CTH ARHGEF10L NUMBL H2BC15 GSDMC TMEM100 TCEANC2 DUS2 MTUS1 FEZF2 TRMT13 PDCD4 CNEP1R1 WDR54 GPR4 OSR1 ELOVL7 TMED10 IFT70A COG8 PIAS1 TMPPE POLDIP3 PGK2 CENPQ VMP1 ABHD4 RERGL NUSAP1 TIMM23 SMC3 FOSB DYNC1LI1 GIGYF2 DCDC1 HOXA2 STAT5B REXO2 ARHGAP12 FIBIN ZNF189 GTF2A1L CPB1 ATG7 TUBGCP4 KLHL28 OIT3 PIK3C3 KRT27 MAT2B TATDN3 COX6A2 ISLR RCHY1 SNRNP40 CPN2 KRTAP11-1 CAPZA2 CLIP4 OMG TADA2A SPARCL1 LRRC49 KRT40 MYADM GPR6 NCK2 SOSTDC1 DRC8 KRTAP10-8 EVI2B CYB5R5 TAPBP ELL3 RPS16 TOMM70 ANK3 FGF12 TXLNB RTN4 GPR21 GSX1 LTV1 PANX2 SNCB TSLIG3A SRSF4 RGS5 ACSS2 PCOLCE2 RPL23A CHAC1 SLC1A1 CYB5A SRSF7 RPA2 LYSMD1 GARIN1B SMUG1 PTPRCAP CASP8 CHODL PRRX1 IGFBP7
Column: mmc1.xls-Bos1_array-Unnamed_3
Caption: Supplementary data 1

Genes (158): SINHCAF RNASEH2A ADCYAP1 TPD52 ZMAT4 IGFBP7 RCAN1 LNX1 RBBP8 MRPL28 FASTKD1 DNAJA1 LSM6 TUBGCP4 ADH6 CELA2A OMG KRT26 CASQ1 EIF4G2 MAT2B PSMD3 CLDN8 PCGF5 UTP6 KLHL9 THY1 FGG TSPAN8 TMEM102 B4GALT2 GRIK5 PLP1 CPN2 CAMLG RNF128 SLC31A2 SLC39A1 RAB11B ZFYVE19 DSPP COLEC12 DNAJB4 EIF2AK2 RPL23A PANX2 RAB4B CXCL10 PHF6 RIBC1 RPS16 MYADM CAPN8 RNF4 ZMAT2 NAA40 SF3B2 SSR2 EFCAB3 IMMT PCED1B SMS PRSS37 CLEC7A MRPL3 ARF3 TIMM9 KRT74 STK3 CCND2 PRMT5 YARS2 SPRR3 GARIN1B CCDC97 LOX COG8 SCGN JAKMIP2 UBE2D3 TADA2A SESN2 B3GALNT2 ABHD4 DGUOK CDC42SE1 MRPL4 ZNF410 GLI1 CD5L ASB14 PDSS2 PNPLA2 ZNF345 SH3GL2 MTF2 YIPF5 KRTAP13-1 UTP11 CHMP4A PKIB LMOD1 RHOJ SRRT CAMK1G SOSTDC1 CAPZA2 RETREG1 NDRG2 BCAS2 ZNF45 AIF1 PLEKHA1 SCFD2 PDCD4 PTCD3 SPATA20 ALAD ADAMTS4 RPL35A ALDOC ORMDL1 CDKL4 VIM HSPB2 GSX1 S100A14 YIPF2 ITM2C SCG3 PAQR9 CSNK1G1 ATP10D GGT6 FAM149B1 KRT10 F2RL2 CAP1 BCAS1 HLA-DMA CSN1S1 CRIPT STK40 DBT YTHDF2 LTF NDUFA6 PTPRCAP ELOVL7 CYP8B1 SLC35A1 CAVIN3 RPS17 ROPN1 DLX3 SHC1 EBNA1BP2 PRDM6
Column: mmc1.xls-SNP770k_array-Unnamed_3
Caption: Supplementary data 1

Paper: PMC4357788
